Paper: PMC6327427
Source: Rummagene, which extracts columns of genes from supplementary tables. Genes are given as human symbols even where the study used another organism, and not in the table's order.

Column: 12967_2018_Article_1751.nxml--UCSC_RefGene
Caption: in order to retain those with more plausible biological roles, leaving 36 CpGs (Table **2**)  CpG sites that change substantially during the first 10 years of lifeMIR1225;PKD1KCNAB3LRFN1HOXB7LOC102477328MIR100HGCD200R1TANC2
Genes (5): CD200R1, HOXB7, KCNAB3, LRFN1, TANC2
